Gene lists read by software from the paper's tables and supplementary files (Rummagene). Names were converted to human gene symbols, whatever the organism studied; row order is not kept.

Genes (5): AQP3 AQP1 AQP5 AQP7 AQP9
Column: ijms-24-14340.nxml--Gene
Caption: immune cells but also undergo regulation in response to inflammatory stimuli, as summarized in **Table 1**  Regulation of immune-related AQPs during inflammationAQP1HumanAQP3AQP5AQP7AQP9Mouse

Paper: PMC10531540
